Paper: PMC2536671
Gene lists read by software from the paper's tables and supplementary files (Rummagene). Names were converted to human gene symbols, whatever the organism studied; row order is not kept.

Column: 1471-2407-8-243.nxml--Unnamed_0
Caption: I HDACs, significant differences in gene expression between tumor groups were not observed (Table **2**)  Statistical comparison (Kruskall-Wallis analysis) of levels of HDAC expression (medians) between low-grade (astrocytomas grade I and II) and high-grade (astrocytomas grade III and glioblastomas) astrocytomasClass IHDAC1HDAC2HDAC3HDAC8Class IIHDAC4HDAC5HDAC6HDAC7HDAC9aHDAC9bHDAC10Class IVHDAC11
Genes (10): HDAC3, HDAC4, HDAC6, HDAC1, HDAC8, HDAC10, HDAC11, HDAC7, HDAC5, HDAC2
